Gene lists read by software from the paper's tables and supplementary files (Rummagene). Names were converted to human gene symbols, whatever the organism studied; row order is not kept.

Genes (8): ATP5PF C5 CENPX F10 F7 F8 F9 MAB21L3
Column: v1.xml-Table_1-BI88

Paper: PMC2858402
